Paper: PMC11489559
Source: Rummagene, which extracts columns of genes from supplementary tables. Genes are given as human symbols even where the study used another organism, and not in the table's order.

Column: mmc2.xlsx-Table_338_sites_IND-Nearest_gene_name
Genes (208): ADAM21, ADAMTS3, ADAMTS5, ADCY5, ADGRL4, AHDC1, ALCAM, ALDH1B1, AMFR, ANAPC10, ANKH, ANKRD46, ANO2, ANXA1, ARHGAP18, ARHGAP42, ARRDC3, ARSJ, ASAH2, ASAH2B, ATG4A, ATG4C, AUTS2, B3GLCT, BCHE, BLCAP, BRINP1, C8orf76, C9orf72, CARMIL1, CCDC33, CCDC59, CCKBR, CCNY, CD226, CD82, CDC37L1, CDC42EP4, CDH13, CDH23, CDK6, CDKL3, CDKN2B, CFAP97D1, CHD9, CLSTN1, CNTN2, CNTN4, CNTN5, CNTN6, CNTNAP5, COL11A1, CPB2, CPLANE1, CPOX, CREB1, CTR9, CXCL13, CYP26A1, CYP4B1, DDX53, DIO2, DLG2, DMD, DTNA, DTNBP1, DUX4, DYNC1I1, EDA2R, EDNRA, ELAPOR2, ENOX2, EPHA3, EPHA4, ERG, FBXL17, FBXO39, FMN1, FOXO6, FRG2B, FRMD3, FSTL4, FXYD6, GABBR2, GALR1, GARIN6, GEM, GLDC, GLI3, GRIP1, GRK5, GRM3, HBG1, HBG2, HDAC9, HHLA1, HIVEP2, HMGN5, HNRNPU, HSD3B1, HSDL2, IL12A, IMPACT, IPMK, IZUMO3, KCNC2, KCNH5, KCNV1, KCTD16, KICS2, KIF2A, KLLN, KSR1, KSR2, LCORL, LNPK, LRRC30, LRRC4C, LRRTM3, LYZ, MANF, MAOA, MBNL1, MBTPS2, ME1, MID1IP1, MIS18BP1, MMP16, MOBP, MPEG1, MRPL35, MS4A6A, MSH2, MTAP, MYOC, NAA30, NKX2-6, NPBWR2, NPY, NUDT12, NUFIP2, OLFM1, OR13A1, OR2H2, OR6P1, PAK1, PCDH10, PDE4B, PGAP1, PHLDA1, PMFBP1, POF1B, PSAT1, PTK2, PTPRD, PTPRO, PTX3, RASAL2, RBM47, RGS6, RPS14, RTN1, SERTAD2, SETMAR, SLC16A7, SLC25A26, SLC35B3, SLC35F4, SLC39A8, SLC9B2, SMCO4, SMIM31, SMYD2, SPACA9, SPESP1, SPOCK1, SPP2, SPRED2, SUDS3, SYT6, TAF1, TAF9B, TBC1D5, TBX3, TCIM, TCL1B, TERF1, TEX30, TFAP2B, TGFBR3, TGIF2LY, THEMIS, THSD7A, TMEM165, TMEM170B, TMEM64, TMEM94, TMTC2, TNIK, TRIM2, TRPC5, TSPYL5, TSSK4, UBE2E1, UBE2QL1, UPRT, WDR19, WSCD1
